Paper: PMC11345916
Gene lists read by software from the paper's tables and supplementary files (Rummagene). Names were converted to human gene symbols, whatever the organism studied; row order is not kept.

Column: mmc1.xlsx-Total_Proteins_Ident_1250-Unnamed_3
Genes (1241): AADAC, AAK1, AARS1, ABCA1, ABCB1, ABCB7, ABCC3, ABCD1, ABCD3, ABCF1, ABCF2, ABCF3, ABHD11, ABHD14B, ACACA, ACAD9, ACADVL, ACAT1, ACBD3, ACLY, ACO2, ACOT2, ACOT8, ACOT9, ACSF2, ACSF3, ACSL1, ACSL3, ACSL4, ACSS2, ACSS3, ACTA2, ACTB, ACTC1, ACTN1, ACTN4, ACTR1A, ACVR2B, ADAMTS5, ADAMTSL1, ADAMTSL3, ADAR, ADH1B, ADH5, ADIRF, AFG3L2, AGPAT1, AHCYL2, AHNAK, AHSA1, AIP, AK1, AK3, AKR1A1, AKR1B1, AKT1, ALAS1, ALB, ALDH18A1, ALDH1A1, ALDH1B1, ALDH2, ALDH3A2, ALDH4A1, ALDH6A1, ALDOA, ALDOC, ALYREF, AMBP, AMER3, ANGPTL6, ANKFY1, ANKLE2, ANP32E, ANXA1, ANXA2, ANXA5, ANXA6, ANXA7, AOX1, AP1B1, AP2A2, AP3B1, AP3D1, AP3M1, APBB1IP, APCS, APOA1, APOA4, APOE, APOL2, APRT, ARAP1, ARCN1, ARF4, ARF5, ARF6, ARFGAP2, ARFGEF2, ARHGAP1, ARHGAP28, ARHGAP29, ARHGDIB, ARHGEF7, ARL1, ARL2, ARL3, ARL6IP5, ARL8A, ARL8B, ARMCX3, ARNT, AS3MT, ASPH, ASPN, ASS1, ATAD3A, ATG3, ATIC, ATL2, ATL3, ATP13A1, ATP2A2, ATP5F1A, ATP5F1B, ATP5F1C, ATP5F1D, ATP5MG, ATP6V0D1, AUH, AUP1, B2M, BAG5, BAG6, BCAT2, BCS1L, BGN, BLVRB, BOLA2, BROX, BTN3A3, C17orf58, C1QC, C2CD2, C3, C4B, C4BPA, C5, C6, C7, C8A, C8B, C8G, C9, CALD1, CALR, CALU, CAMK1, CAMK2D, CAMK2G, CANX, CAPN2, CAPNS1, CAPRIN1, CAPZA2, CAPZB, CARD6, CASP1, CAV1, CAV2, CAVIN1, CAVIN2, CBR1, CBR3, CCDC71, CCT3, CCT5, CCT8, CD163, CD55, CD74, CD9, CDC37, CDC42BPB, CDH1, CDK5, CDK5RAP3, CEP43, CERT1, CFB, CFHR1, CFHR5, CFL1, CHGB, CHP1, CIRBP, CKB, CLIC1, CLIC2, CLIC4, CLPX, CLTC, CLU, CMA1, CMAS, CMPK1, CNDP2, CNN1, CNN3, CNP, CNPY2, COASY, COBL, COG3, COL12A1, COL14A1, COL15A1, COL16A1, COL18A1, COL1A1, COL1A2, COL21A1, COL28A1, COL2A1, COL3A1, COL4A1, COL4A2, COL4A6, COL5A1, COL5A2, COL5A3, COL6A1, COL6A2, COL6A3, COL6A6, COL8A1, COMMD2, COMT, COPA, COPB1, COPB2, COPE, COPG1, COPG2, COQ8A, CORO1A, CORO1B, CORO1C, CORO7, COTL1, COX4I1, CPA5, CPNE3, CPT1A, CRIP2, CRKL, CRLF1, CRYAB, CS, CSDE1, CSE1L, CSRP1, CSRP2, CTNNA1, CTNNB1, CTNNBL1, CTNND1, CTSD, CTTN, CXCL12, CYB5B, CYB5R1, CYB5R3, CYBRD1, CYC1, CYP11A1, CYP11B1, CYP11B2, CYP17A1, CYP21A2, CYP27A1, CYP4V2, CYP51A1, CYP7B1, DARS1, DARS2, DBH, DBNL, DBT, DCAKD, DCN, DCPS, DDOST, DDRGK1, DDX1, DDX19A, DDX39B, DDX3X, DDX46, DDX5, DDX60, DECR1, DEFA3, DEPTOR, DES, DGAT1, DHCR24, DHCR7, DHRS7, DHX15, DHX9, DIS3L2, DLD, DLST, DMD, DNAAF5, DNAJA1, DNAJA3, DNAJB1, DNAJB9, DNAJC13, DNM2, DOLK, DPT, DPYSL2, DRG2, DSP, DST, DSTN, DTNB, DTYMK, DUSP12, DUSP3, DYNC1H1, DYNC1I2, EBP, ECH1, ECHDC3, ECHS1, ECI2, ECM1, ECM2, EDC4, EEF1A1, EEF1A2, EEF1G, EEF2, EFEMP1, EGFL7, EGFR, EHD1, EHD2, EHD3, EHD4, EIF2A, EIF2AK2, EIF2B2, EIF2B5, EIF2S2, EIF3G, EIF4A1, EIF4A2, EIF4A3, EIF4B, EIF4G1, EIF4G2, EIF4H, EIF5A, ELAC2, ELMOD2, ELN, ELOB, ELP1, EMD, EMILIN1, EMILIN3, EML3, EMSY, EPB41L1, EPB41L2, EPB41L3, EPHX1, EPRS1, ERC1, ERC2, ERGIC1, ERH, ERMP1, ESYT1, ESYT2, EXOC3L2, EYA2, EZR, F9, FADS2, FAF2, FAM120A, FAM180A, FARP1, FARSA, FASN, FAU, FBL, FBLN1, FBLN2, FBLN5, FBN1, FBN2, FBN3, FBXL8, FDFT1, FDX1, FDXR, FERMT3, FGA, FGB, FGF23, FGG, FHL2, FHL5, FKBP15, FKBP5, FKBP8, FLII, FLNA, FLNC, FMNL3, FN1, FOXF1, FPGS, FUBP1, FUBP3, FXR1, G6PD, GAL3ST4, GALK1, GALNT2, GANAB, GAPDH, GART, GBE1, GBP1, GBP4, GBP5, GCN1, GET3, GET4, GFPT1, GGH, GHDC, GIMAP1, GIMAP8, GJA1, GLG1, GLRX2, GLRX5, GLS, GNA11, GNA13, GNAI2, GNAO1, GNAS, GNB2, GNL1, GOLGA2, GOLGB1, GOLT1B, GOT2, GPHRB, GPI, GRAMD1B, GREM2, GRIPAP1, GRSF1, GRWD1, GSN, GSTA1, GSTA4, GSTK1, GSTM3, GSTT1, GTF2I, GTPBP1, GTPBP4, H1-0, H1-4, H2AC18, H2BC13, H3C1, H4C1, H6PD, HACL2, HADHA, HADHB, HBA1, HBB, HCLS1, HDHD3, HDHD5, HDLBP, HIBCH, HK1, HLA-B, HLA-DPA1, HLA-DRA, HMGB1, HMGCS1, HNRNPA0, HNRNPA1, HNRNPA2B1, HNRNPA3, HNRNPC, HNRNPDL, HNRNPF, HNRNPH1, HNRNPH2, HNRNPH3, HNRNPK, HNRNPL, HNRNPM, HNRNPR, HNRNPU, HNRNPUL1, HNRNPUL2, HOOK3, HPF1, HRG, HS1BP3, HSD17B10, HSD17B11, HSD17B4, HSD3B2, HSD3B7, HSDL2, HSP90AA1, HSP90AB1, HSP90B1, HSPA12A, HSPA1A, HSPA4, HSPA4L, HSPA6, HSPA8, HSPA9, HSPB1, HSPB6, HSPD1, HSPE1, HSPG2, HSPH1, HTATIP2, HTRA1, HYOU1, IARS2, IBA57, IDH2, IDH3A, IDH3B, IDH3G, IDI1, IFI16, IFIT1, IFIT3, IFIT5, IFT25, IGLL5, IKBKG, IL17D, ILF3, ILK, IMPACT, IMPDH2, INA, INF2, INHBC, INPP5D, IPO7, IPO9, IQGAP1, IQGAP2, ISOC2, ITIH2, ITPA, ITPR2, IVD, KANK2, KARS1, KHDRBS1, KHSRP, KIAA1210, KIAA1217, KIF20A, KIF5B, KLC1, KLHL4, KNG1, KPNA1, KPNB1, KRT1, KRT10, KRT14, KRT16, KRT17, KRT2, KRT31, KRT36, KRT5, KRT6B, KRT83, KRT85, KRT9, KRTAP1-4, KRTAP4-6, KTN1, LACTB, LAMA2, LAMA4, LAMA5, LAMB1, LAMB2, LAMC1, LAMC3, LARS1, LARS2, LASP1, LCP1, LEMD2, LGALS1, LMAN1, LMAN2, LMF2, LMNA, LMNB2, LMOD1, LONP1, LPCAT3, LPP, LRPPRC, LRRC47, LRRC59, LRRC7, LRSAM1, LTBP1, LTBP4, LTO1, LUC7L2, LUC7L3, LUM, LYN, LYZ, MACROD1, MAGOH, MAOA, MAP2K1, MAP2K2, MAP3K15, MAP3K5, MAPK14, MAPK3, MAPRE1, MAPRE2, MAT2A, MATR3, MBOAT7, MCCC1, ME2, MEGF6, MEST, MFAP2, MFAP4, MFF, MFGE8, MGAT1, MGST1, MIPEP, MLEC, MMP28, MMRN1, MMS19, MOGS, MRE11, MRFAP1, MRPS22, MRPS30, MSH2, MSN, MTCH2, MTFR1L, MTG1, MTHFD1, MTIF2, MVK, MVP, MX1, MYH10, MYH11, MYH9, MYL12B, MYL6, MYL9, MYLK, MYO1C, MYO1D, NAGK, NAMPT, NAP1L1, NAPA, NAPRT, NAT1, NBAS, NCBP2AS2, NDUFA10, NDUFA2, NDUFA9, NDUFB10, NDUFB4, NDUFS1, NDUFS3, NDUFS8, NEK7, NELFB, NEXN, NFKB1, NFS1, NIBAN2, NID1, NID2, NME2, NNT, NOB1, NONO, NOP56, NOP58, NPM1, NPNT, NR2F1, NR5A1, NRP1, NSF, NSFL1C, NT5DC2, NTPCR, NUBP1, NUCLEOLIN, NUDT16, NUDT19, NUDT2, NUMA1, OAS2, OAS3, OAT, ODR4, OGDH, OGFR, OGN, OLA1, OLFML1, OLFML3, OPLAH, OPTN, OTUB1, OVCA2, OXSR1, PA2G4, PABPC1, PABPC4, PACS1, PACSIN2, PAFAH1B2, PALLD, PANK4, PAPSS2, PARP1, PARP10, PARVA, PARVB, PC, PCBP1, PCBP2, PCK2, PCYT1A, PDCD4, PDCD6, PDCD6IP, PDGFB, PDIA3, PDIA6, PDK2, PDLIM5, PDLIM7, PDP1, PDS5B, PDXDC1, PDXK, PEA15, PEG10, PEX3, PFKL, PFKM, PFKP, PFN1, PGAM1, PGK1, PGRMC1, PHB2, PHF2, PHLDB1, PHPT1, PICALM, PIN1, PITRM1, PKM, PLA2G2A, PLAA, PLEC, PLEKHA2, PLEKHO2, PLG, PLIN1, PLIN4, PLPBP, PMPCA, PMVK, PNN, PODN, POLDIP2, POLQ, POLR1C, POLR2A, POLR2B, POLR2I, PON2, POR, POSTN, PPFIBP1, PPIA, PPID, PPIF, PPP1CA, PPP1R21, PPP1R9B, PPP2CA, PPP2R1A, PPP2R2A, PPP4R3A, PRDX1, PRDX5, PREB, PRELP, PRG4, PRKAA1, PRKAB2, PRKAG1, PRKAR1A, PRKAR2B, PRKCA, PRKCD, PRKCSH, PRKDC, PRKRA, PRPF31, PRPF6, PRPF8, PSAP, PSMA2, PSMC1, PSMC2, PSMC3, PSMC4, PSMC5, PSMD10, PSMD11, PSMD12, PSMD5, PSPC1, PTBP1, PTBP3, PTGES2, PTGES3, PTGIS, PTPN1, PTPN20, PTPN6, PTPRE, PTRHD1, PUF60, PYGB, RAB10, RAB18, RAB1B, RAB22A, RAB23, RAB27A, RAB31, RAB38, RAB3GAP1, RAB3GAP2, RAB6A, RAB6C, RAB7A, RAB9A, RABEP1, RABL3, RAC1, RACK1, RAD50, RALY, RAN, RANBP2, RANBP6, RAP1B, RAP1GAP, RBBP7, RBM14, RBM47, RBM4B, RBP1, RCN1, RDH11, RELA, RETSAT, RFC3, RGL2, RHEB, RHOG, RHOT1, RHOT2, RHPN1, RIGI, RIPK1, RMDN2, RNASE4, RNF213, RNH1, RNPEP, RO60, RPA1, RPA3, RPL13, RPL14, RPL15, RPL18, RPL18A, RPL19, RPL23A, RPL24, RPL26, RPL27A, RPL3, RPL36, RPL36AL, RPL4, RPL6, RPL7, RPL7A, RPL8, RPN1, RPN2, RPS11, RPS14, RPS16, RPS2, RPS24, RPS3, RPS3A, RPS4X, RPS6KA1, RPS6KA3, RPS6KB1, RPS8, RPS9, RPSA, RRAS, RTCA, RTN3, RTN4, RUFY1, RUVBL1, SACM1L, SAMHD1, SAMM50, SAR1A, SAR1B, SART1, SAT2, SCD5, SCFD1, SCP2, SCPEP1, SCRIB, SCUBE3, SDHA, SDSL, SEC22B, SEC23A, SEC23IP, SEC24B, SEC24C, SEC31A, SEC61A1, SEMA3B, SEMA3G, SEPTIN6, SEPTIN7, SERPINC1, SERPINH1, SET, SF3A1, SFN, SFPQ, SH3GLB1, SH3GLB2, SHMT2, SHROOM3, SIN3A, SKIC2, SKIC3, SLC25A11, SLC25A12, SLC25A13, SLC25A3, SLC25A4, SLC25A6, SLC27A1, SLC27A2, SLC27A6, SLC2A1, SLC39A7, SLFN5, SLPI, SMAD2, SMC3, SND1, SNRNP200, SNRPD1, SNRPD2, SNRPD3, SNTB1, SNX1, SNX21, SNX27, SNX3, SNX9, SOAT1, SOD2, SON, SORBS1, SORBS2, SPART, SPMIP7, SPP2, SPTAN1, SPTBN1, SQSTM1, SRC, SRGAP2, SRP72, SRPRB, SRPX, SRSF3, SRSF4, SRSF7, SSB, SSR1, STAM, STAR, STAT1, STAT2, STAT3, STAT5A, STAT5B, STAT6, STEAP4, STK38, STOM, STT3A, STT3B, STUB1, STX5, STXBP2, SUCLA2, SUCLG1, SUCLG2, SUGT1, SULT1A1, SULT1E1, SULT2A1, SUN2, SUPT16H, SURF4, SVIL, SYAP1, SYK, SYNE2, SYNM, SYNPO2, TACO1, TAF15, TAGLN, TAGLN2, TAP1, TAP2, TARS2, TBC1D15, TBC1D23, TBC1D2B, TBC1D4, TBC1D8B, TBC1D9B, TBCD, TBCEL, TBL2, TCAF1, TCF25, TCP1, TDRD7, TECR, TEX264, TGFB1I1, TGFBI, TGM2, TH, THEMIS2, TIMM44, TIMM50, TIMP3, TINAGL1, TJP1, TKT, TLN1, TLN2, TM7SF2, TMBIM6, TMEM120A, TMEM205, TMEM256, TMEM33, TMEM43, TMEM97, TMOD1, TMSB4X, TMT1A, TMTC3, TNC, TNFAIP2, TNPO1, TNPO3, TNS1, TNXB, TOLLIP, TPI1, TPM3, TPP1, TPR, TRAP1, TRIM25, TRIM28, TRIM56, TRIP12, TRIP6, TSFM, TSN, TTLL12, TUBA1A, TUBA1C, TUBA4A, TUBB, TUBB2B, TUBB4A, TUBB4B, TUFM, TXN2, TXNDC5, TXNL1, TXNRD1, TXNRD2, U2SURP, UACA, UBA1, UBA2, UBA6, UBA7, UBC, UBXN1, UBXN6, UCHL1, UCHL3, UCHL5, UFL1, UFSP2, UGGT1, UMPS, UNC119B, UNC45A, UPF1, UQCRC1, UQCRC2, USO1, USP5, USP7, USP9X, UTRN, VCAN, VCL, VDAC1, VDAC2, VIM, VPS18, VPS26A, VPS35, VPS4B, VPS51, VTN, VWA1, VWA5B2, VWA8, VWF, WARS1, WARS2, WASHC5, WDR1, WDR13, WDR37, WNT2B, WNT4, WRN, XPO1, XPO5, XPO7, XRCC5, XRCC6, YARS2, YWHAB, YWHAE, YWHAG, YWHAQ, YWHAZ, ZC3H15, ZC3HAV1, ZC3HAV1L, ZFPL1

Column: mmc2.xlsx-Table_121_ECM_proteins-Unnamed_3
Genes (120): ADAMTS5, ADAMTSL3, AMBP, ANGPTL6, ANXA1, ANXA2, ANXA5, ANXA6, ANXA7, APCS, APOA1, APOA4, APOE, ASPN, BGN, C17orf58, C1QC, CALR, CLU, CMA1, COL12A1, COL14A1, COL15A1, COL16A1, COL18A1, COL1A1, COL1A2, COL21A1, COL28A1, COL2A1, COL3A1, COL4A1, COL4A2, COL4A6, COL5A2, COL5A3, COL6A1, COL6A2, COL6A3, COL6A6, COL8A1, CTSD, CXCL12, DCN, DPT, ECM1, ECM2, EFEMP1, EGFL7, ELN, EMILIN1, EMILIN3, F9, FBLN1, FBLN2, FBLN5, FBN1, FBN2, FBN3, FGA, FGB, FGG, FN1, GLG1, HNRNPM, HRG, HSP90AA1, HSP90B1, HSPG2, HTRA1, ITIH2, KNG1, KRT1, LAMA2, LAMA4, LAMA5, LAMB1, LAMB2, LAMC1, LAMC3, LGALS1, LMAN1, LTBP1, LTBP4, LUM, MFAP2, MFAP4, MFGE8, MMP28, MMRN1, NID1, NID2, NPNT, OGN, PDGFB, PKM, PLG, PODN, POSTN, PRELP, PRG4, PSAP, SEMA3B, SERPINC1, SERPINH1, SLPI, SPP2, SRPX, TGFBI, TGM2, TIMP3, TINAGL1, TNC, TNXB, VCAN, VTN, VWA1, VWF, WNT2B, WNT4
